Paper: PMC7063377
Gene lists read by software from the paper's tables and supplementary files (Rummagene). Names were converted to human gene symbols, whatever the organism studied; row order is not kept.

Column: FSN3-8-1509.nxml--zNose_detected_peaks
Caption: were identified by GC‐MS and grouped into C6‐C14 according to their evaporation points (Table **3**)  Classification of the flavor substances measured with GC‐MSC6C7C8C9C10C11C12C13C14
Genes (5): C12orf57, C6, C7, C9, SUPT20H
